Paper: PMC4800293
Source: Rummagene, which extracts columns of genes from supplementary tables. Genes are given as human symbols even where the study used another organism, and not in the table's order.

Column: bjc201621a.nxml--Unnamed_0
Caption: categories suggested statistically significant association with PFS1L for both treatment arms by log-rank test (**Table 3**)  Single-biomarker analysis of candidate prognostic cytokines: Kaplan–Meier analyses for PFS by treatment arm (everolimus vs sunitnib) and biomarker category (low vs high)MarkerCALBIDNCCL23CTSDCYSTANBIL-6IL-8OSTEOPTNSPINK1TIMP1VCAM1VEGFWFDC2
Genes (8): CCL23, CTSD, IL6, SPINK1, TIMP1, VCAM1, VEGFA, WFDC2
